Source: Rummagene, which extracts columns of genes from supplementary tables. Genes are given as human symbols even where the study used another organism, and not in the table's order.

Genes (6): ABCA1, ABCG1, CD36, LDLR, LRP1, VLDLR
Column: cells-14-01479.nxml-Table_1-Receptor_Transporter

Paper: PMC12468210
